Paper: PMC3514173
Gene lists read by software from the paper's tables and supplementary files (Rummagene). Names were converted to human gene symbols, whatever the organism studied; row order is not kept.

Column: pone.0050786.s003.xls-CNE2-Gene
Caption: anti-apoptosis and 26 pro-apoptosis that were significantly regulated in SNU1 (GEM-S) (see Supporting Information; **Table S2**)  Pro- and anti-apoptosis genes that are significantly regulated in treated and untreated cells lines.(XLS)  Click here for additional data file
Genes (64): AIFM1, AKT1, APAF1, ATM, BAD, BAX, BCL2L1, BID, BIRC2, BIRC3, CAPN1, CAPN2, CASP3, CASP6, CASP7, CASP8, CASP9, CFLAR, CHUK, CYCS, DFFA, ENDOG, EXOG, FADD, FAS, IKBKB, IKBKG, IL1A, IL1B, IL1RAP, IL3RA, IRAK1, IRAK2, IRAK4, MAP3K14, MYD88, NFKB1, NFKBIA, NGF, PIK3CB, PIK3CD, PIK3R1, PIK3R2, PIK3R3, PPP3CA, PPP3CB, PPP3CC, PPP3R1, PRKACB, PRKAR1A, PRKAR1B, PRKAR2A, PRKX, RELA, RIPK1, TNFRSF10A, TNFRSF10B, TNFRSF10C, TNFRSF1A, TNFSF10, TP53, TRADD, TRAF2, XIAP

Column: pone.0050786.s003.xls-SNU1-Gene
Genes (48): AIFM1, AKT1, AKT2, APAF1, BAD, BAX, BCL2, BCL2L1, BID, BIRC3, CAPN1, CASP3, CASP6, CASP7, CASP9, CHUK, CYCS, DFFA, ENDOG, EXOG, FADD, FAS, IKBKB, IKBKG, IRAK1, IRAK4, MYD88, NFKB1, NFKBIA, PIK3CB, PIK3R1, PIK3R2, PIK3R3, PPP3CA, PPP3CB, PPP3CC, PPP3R1, PRKAR1A, PRKAR1B, PRKAR2A, PRKX, RELA, RIPK1, TNFRSF10B, TNFRSF10D, TNFRSF1A, TRADD, TRAF2

Column: pone.0050786.s003.xls-DunnettTest-CNE2; pone.0050786.s003.xls-DunnettTest-SNU1
Genes (67): AIFM1, AKT1, AKT2, APAF1, ATM, BAD, BAX, BCL2, BCL2L1, BID, BIRC2, BIRC3, CAPN1, CAPN2, CASP3, CASP6, CASP7, CASP8, CASP9, CFLAR, CHUK, CYCS, DFFA, ENDOG, EXOG, FADD, FAS, IKBKB, IKBKG, IL1A, IL1B, IL1RAP, IL3RA, IRAK1, IRAK2, IRAK4, MAP3K14, MYD88, NFKB1, NFKBIA, NGF, PIK3CB, PIK3CD, PIK3R1, PIK3R2, PIK3R3, PPP3CA, PPP3CB, PPP3CC, PPP3R1, PRKACB, PRKAR1A, PRKAR1B, PRKAR2A, PRKX, RELA, RIPK1, TNFRSF10A, TNFRSF10B, TNFRSF10C, TNFRSF10D, TNFRSF1A, TNFSF10, TP53, TRADD, TRAF2, XIAP
